Paper: PMC3420923
Gene lists read by software from the paper's tables and supplementary files (Rummagene). Names were converted to human gene symbols, whatever the organism studied; row order is not kept.

Column: pgen.1002892.s001.doc-0-Gene_name
Caption: hUTP4/Cirhin, hUTP5, hUTP15, and hUTP17. A full list of identified proteins is available in **Table S1**  Full list of proteins that co-purify with hUTP4/Cirhin as identified by mass spectrometry.(DOC)  Click here for additional data file
Genes (14): AMBRA1 DAAM2 GLUD2 INPP5D MASP1 NOL11 PAFAH1B2 PLIN4 RNF20 S100A7 SMOX SYNE1 UTP15 WDR81
